Paper: PMC12046608
Gene lists read by software from the paper's tables and supplementary files (Rummagene). Names were converted to human gene symbols, whatever the organism studied; row order is not kept.

Column: v1.xml-Table_1-Gene
Genes (12): BAG3 DES DSP FLNC LMNA MYH7 PLN RBM20 SCN5A TNNC1 TNNT2 TTN

Column: v1.xml-Table_2-Gene
Genes (5): BAG3 LAMP2 LMNA MYBPC3 PKP2
